Source: Rummagene, which extracts columns of genes from supplementary tables. Genes are given as human symbols even where the study used another organism, and not in the table's order.

Genes (7): TAGLN, FABP4, RUNX2, CNN1, IBSP, ACTA2, GAPDH
Column: v1.xml-Table_1-Gene

Paper: PMC3784258
